Gene lists read by software from the paper's tables and supplementary files (Rummagene). Names were converted to human gene symbols, whatever the organism studied; row order is not kept.

Genes (6): CD79A, DKK1, EFEMP1, GAPDH, SACK1E, SPINK7
Column: medi-103-e37308.nxml-Table_1-Genes

Genes (14): ACTB, ACTN4, CAPZB, CD2AP, DSTN, FLNA, FLNB, INF2, IQGAP1, MYH10, MYH9, MYL6, PDLIM1, TLN1
Column: medi-103-e37308.nxml-Table_2-Gene

Paper: PMC10957022
